Source: Rummagene, which extracts columns of genes from supplementary tables. Genes are given as human symbols even where the study used another organism, and not in the table's order.

Genes (5): TLR9 TFF3 TLR2 TJP1 TLR4
Column: v1.xml-Table_1-Gene

Paper: PMC5511097
